Paper: PMC11014864
Source: Rummagene, which extracts columns of genes from supplementary tables. Genes are given as human symbols even where the study used another organism, and not in the table's order.

Column: 44319_2024_Article_110.nxml--Gene_name
Genes (29): ACTB, AFP, B3GAT1, BMP4, COX4I1, DPPA3, FOXA2, GATA4, GATA6, HES4, KLF4, MAP2, MEF2C, MSX1, MYC, NANOG, NDUFA10, NKX2-5, NKX3-1, PAX6, POU5F1, PRDM14, PRODH, SDHA, SDHB, SOX17, SOX2, UQCRFS1, ZIC2
